Paper: PMC10178434
Source: Rummagene, which extracts columns of genes from supplementary tables. Genes are given as human symbols even where the study used another organism, and not in the table's order.

Column: ijms-24-07925.nxml--SIRT
Caption: the PARP family are known [205]. A brief description of them is given in **Table 6**  Characterization of the PARP family based on their functional and structural distinctionsPARP1, PARP2, PARP3PARP7, PARP12, PARP13.1, PARP13.2PARP9, PARP14, PARP15Tankyrase 1 (PARP-5a), tankyrase 2 (PARP-5b)PARP4PARP6PARP8PARP10PARP11PARP16
Genes (7): SIRT4 SIRT7 SIRT5 SIRT6 SIRT2 SIRT3 SIRT1

Column: ijms-24-07925.nxml--Type_of_PARPs
Genes (6): PARP10 PARP16 PARP4 PARP6 PARP11 PARP8
